Paper: PMC11246271
Source: Rummagene, which extracts columns of genes from supplementary tables. Genes are given as human symbols even where the study used another organism, and not in the table's order.

Column: 11033_2024_Article_9708.nxml-Table_1-Marker
Genes (5): CKB, NME1, PARK7, MMP9, ENO2

Column: 11033_2024_Article_9708.nxml-Table_3-Marker
Genes (9): S100B, CLU, FABP3, GFAP, UFD1, CRP, SERPINE1, BDNF, SAA1

Column: 11033_2024_Article_9708.nxml-Table_3-Coding_gene
Genes (9): UFD1, SAA1, S100B, BDNF, GFAP, CRP, FABP3, GRIN2A, FABP2
